Source: Rummagene, which extracts columns of genes from supplementary tables. Genes are given as human symbols even where the study used another organism, and not in the table's order.

Genes (12): ARL6, ANKS6, BBS2, BBS5, BBS4, ARL13B, ODAD2, B9D2, BBS12, BBS10, BBS7, B9D1
Column: AJMG-185-1266-s001.docx-0-AHI1
Caption: 2016. In reference to our proband, careful interrogation of 101 known ciliopathy genes (Table **S1**)  Table S1 Ciliopathy genes specifically interrogated in proband on exome sequencing  Click here for additional data file

Genes (11): CC2D2A, CCNO, CPLANE1, DNAAF19, ODAD3, CCDC39, DRC2, CEP104, ODAD1, CCDC40, CEP120
Column: AJMG-185-1266-s001.docx-0-BBS9

Genes (12): DCDC2, DNAAF5, DNAAF2, CSPP1, DNAH1, CEP41, DNAAF3, DNAH11, CEP290, DNAH5, CEP83, DNAAF1
Column: AJMG-185-1266-s001.docx-0-CEP164

Genes (12): GLIS2, DNAI1, EVC2, DRC1, EVC, IFT122, DNAI2, DNAL1, DRC4, IFT140, DYNC2H1, DNAAF4
Column: AJMG-185-1266-s001.docx-0-DNAH8

Genes (12): IFT80, MKS1, KIF7, NEK1, MCIDAS, IQCB1, DNAAF11, INPP5E, MRE11, KIAA0586, MKKS, INVS
Column: AJMG-185-1266-s001.docx-0-IFT172

Genes (12): RSPH1, RPGR, NPHP1, PKD2, NPHP4, RPGRIP1L, OFD1, NPHP3, PDE6D, NME8, PKHD1, RSPH3
Column: AJMG-185-1266-s001.docx-0-NEK8

Genes (12): TCTN3, TRIM32, TMEM216, SDCCAG8, RSPH9, TMEM138, TCTN1, TMEM231, TMEM67, TMEM237, TCTN2, SPAG1
Column: AJMG-185-1266-s001.docx-0-RSPH4A

Genes (8): ZMYND10, ZNF423, WDR19, XPNPEP3, WDR35, WDPCP, DYNC2I1, DYNC2I2
Column: AJMG-185-1266-s001.docx-0-TTC8

Paper: PMC9290470
